Paper: PMC6372636
Source: Rummagene, which extracts columns of genes from supplementary tables. Genes are given as human symbols even where the study used another organism, and not in the table's order.

Column: 41598_2018_38362_MOESM2_ESM.xlsx-bioset_details_3-Supplemental_Table_1_Genes_differentially_expressed_by_PRSS3_kd_as_compared_to_NT
Caption: non-target (NT) virus. Using a threshold of p < 0.05 and fold-change greater than **1**  Supplemental Table 1
Genes (720): EPHA2, SOS2, PRDM16, ZNF747, C1QTNF6, DPP4, VNN2, DIO2, DCDC1, HS3ST1, CRB1, C2orf72, KCP, NXPH3, TREX1, KRT83, DSG1, PTPN13, TAF15, TINAG, KRT6A, SYN2, PTPRM, SPATA6L, IL6ST, IHH, HNMT, WFDC8, COLQ, HIC2, SRPK2, SPTAN1, ABCA12, BIN1, GEMIN2, RGCC, TACC1, CD247, WNT7B, FBXO45, CAPRIN2, HSD3B1, CXCR5, KAT2B, ANKRD45, MPP7, PREX2, STK35, PABPC5, DEFB106A, SNAP23, NETO1, CCDC90B, CR1, CDH19, CFAP36, LAMC2, LDHAL6A, CD22, SIX4, SRSF4, DPYSL4, KBTBD3, BGN, SMU1, KCNN1, PRKAR1B, ATG10, ATF7, GPR173, POU6F1, SLC35D2, USP48, TRPM3, LCA5, CASK, ADAM8, PDCD4, CCN5, ASIC4, ITGB1BP1, PHLDA1, OSBPL5, SAMD8, H4C8, SPATA31E1, ZNF706, BOLL, KIR2DS1, SYMPK, KIF20B, DCBLD2, A1CF, FHL1, UBE3B, SRY, MS4A1, ZFAND6, GAL3ST3, SLC39A5, TRIQK, ESS2, TYSND1, SLC12A4, OSTM1, CLEC11A, RASL12, ZNF329, LYPD3, ERLN, MAP2, MAPK8IP3, TPO, CLDN19, CD274, FAR2, MICAL2, WFDC2, NR3C2, KCNK7, GATAD2B, TYROBP, PEX13, PELI2, ATP4B, GSN, ACSM2A, DKK3, SERINC2, TSPEAR, ANKRD22, NCF4, UCP3, C2orf81, GUCA1A, BTF3, CDH2, GC, XRN1, AMBN, HAS3, SKI, PRDM1, FKBP8, GPR161, HS3ST5, CEACAM1, CCDC30, CDK6, SPRY4, PRRT1, NTS, IBSP, SH3RF3, FAM234B, ZNF517, TNFRSF10A, SYDE2, GARIN1B, CLBA1, IL15, GREP1, LRRK2, SEPSECS, ITGB1, STRN, ADCY7, ZDHHC14, SMYD2, KLHL24, WNT6, ZNF44, IGFBP3, MAOA, EMID1, MCOLN1, GFPT1, ISOC1, EDNRA, DMD, BTN2A1, FAM13C, TLE1, FAM89B, BOC, GPR171, SLC7A5, C5AR2, SCN11A, RP1L1, AHDC1, CEP19, EDARADD, MYO5A, TMEM201, SEC23B, PNPO, B3GALT2, LILRA1, DHRS2, EML5, F2R, SCRT1, ATM, SLC2A11, MUC13, SMARCB1, TMF1, ZNF680, CYP2A7, SULT1C2, TBC1D5, CD83, ZNF254, RAB15, CFAP91, EFNB2, CD86, TBC1D30, GSTA4, PIEZO2, CYSRT1, PAMR1, ALDOB, RXFP1, KLF16, CEACAM4, MAJIN, DENND1A, DENND1B, SYNGR4, CIMAP1A, CHD7, HGSNAT, CREBRF, CSPG4, GABBR1, TRIM2, KRTAP17-1, GABARAPL1, ZNF639, IL17RC, EPB41L4A, COPS7B, SFI1, BCL11A, TMEM169, DUSP4, DDX19B, BAMBI, NPVF, KLB, FOXC2, ABCB4, KMO, AGPAT3, CLDN5, ATP6V0E2, ARID1A, WDR64, SCT, NR0B1, ZNF829, TFEC, NPEPPS, HS6ST1, FRMD3, NPPC, MPPED1, ASPA, ACP3, HMCN1, PLA2G4F, NR2F1, SLC4A9, TAX1BP3, GRIK1, FGL2, KDM4D, MXD1, SPATA1, HHATL, MTUS2, SGCB, U2AF2, BACE1, LYZL4, TSLIG3A, YPEL2, SMIM14, FZD7, PPM1K, TRAF3IP3, IGSF22, TPTE, BUD23, CHRM2, EFEMP2, FCN2, MYADM, ZNF526, ZNF708, SYNJ2BP, CADM1, SYT2, COL13A1, PTCH1, SGTB, ALDH1L1, SLC35G3, COX7C, MORN4, WNT2B, APOL4, SRSF12, REPS1, GOLPH3L, MEF2C, CCL27, PAX8, DIAPH3, VN1R5, CD226, PGBD5, JDP2, GPAM, ASB9, LGI4, UNC13D, SOX11, OR2H2, COL14A1, CCND1, HDAC7, CLCA2, SIRPD, YPEL1, CYYR1, JCHAIN, HMGA2, ZNF555, ADIG, CACNA1C, NALF2, GLP1R, ZAR1, TAGAP, GRIP2, FBXL17, XPA, TAL1, ARID1B, VN1R2, PIGA, OLR1, SOX17, COX7B, ZNF556, NECAB2, CRP, INHA, MTBP, ARHGEF39, TRPV2, KLF8, GSDMB, MEST, IGSF9B, ARPP21, APOB, SKAP1, IRAK2, MYCBPAP, MAP2K7, RHAG, ADAMTS19, EFEMP1, SRRM3, TLR5, MIDN, NOTCH3, DUSP2, MAPK8IP1, TPH2, PRH1, SGPP2, IKBIP, TAF5L, SULF1, INPP4A, RUNX1T1, MMP1, DRC3, SEMA3A, CARS2, TCF7L1, SACK1A, ARMC9, HDAC5, IFI16, ACE2, XRCC6, CHI3L2, TINF2, SWT1, PPIL2, DMPK, TULP3, PYY, DUSP5, HAPLN1, CD84, FAM161B, EGFR, B4GALNT1, SPECC1, HBEGF, SLC2A12, SLC20A1, SCG3, CCDC69, DLG4, SUSD2, BNC2, CYBRD1, COL5A3, PIDD1, AQP2, NR4A2, INPP5J, SLC25A15, MAS1L, LST1, HMGCR, TK2, CCL3, BLZF1, PRDM5, THRA, RBPJL, TGM2, GADD45B, CNOT8, UBAC1, ALOX15B, GALNT15, DDC, GMNC, ZNF677, CTSG, CYP3A43, SERPINB10, CEP89, SPATA32, SYCP2, HGD, ST8SIA3, NFASC, NLGN4Y, HSPA12B, FMO3, SGK1, PRKCE, LOC102724197, SYT5, LMO4, ELL, ADD3, GREM1, EPG5, PKIB, CCDC181, ARMC12, RANBP3L, ACTL6B, VSTM2A, LBH, CYP2C9, TDG, CPOX, INTS14, FRMD8, RBM47, RARRES1, CHAT, FUNDC2, CAMK4, GRK2, MPRIP, VXN, AMZ1, SPEG, MXD4, PGCKA1, ADAMTS5, ZNF585A, ABI3, CCDC60, MYH8, SLC22A16, ITGA8, C4orf17, ALDH3A2, UST, JADE1, SCFD1, RABL2B, SPTY2D1, PLA2R1, ASB10, TAF4, CLEC10A, DCLK1, CDK19, DNAJC12, EPHA10, GARIN2, PRSS2, KCNU1, CCNG2, GULP1, ZIC5, KCNG3, PRR30, MRPL19, CSHL1, PCGF5, ZMYND11, RNF32, EHMT2, RAPH1, HEG1, DACT1, CSTA, GALNT16, TARP, PDE5A, MAPK13, NCKAP5L, UGT8, AVPR1A, EIF4G2, NOG, COL4A4, UBXN10, FCRL2, NT5E, LZIC, GPR50, RASIP1, TTL, HPSE2, JMY, TRABD, SPATA4, RHD, KIF25, RNF144B, CELF5, ATP8A2, PAX3, TRDMT1, CPM, BBIP1, ARAP2, ZNF564, RGSL1, HNRNPA1L2, ARL4D, KCTD12, LXN, EIF4G3, KLRD1, KITLG, HTR3A, HFE, DISC1, PKLR, MGAT4C, FANCC, PLXNA1, PLXNA4, ADH6, CD160, TCP10L, LAMTOR3, C3orf22, NRXN3, SELENOP, PNLIPRP1, MYCBP, GIMAP7, SKA2, SPTBN5, ANK2, CD180, C12orf75, UPK1B, SLC26A1, RIMKLA, GHSR, GZMM, RBFOX1, SRRM2, MAP2K5, ANKRD11, INTS9, DNAH12, RPS6KB1, MAP1LC3A, CCNY, MIOX, TRIM50, ZPBP2, TNRC6A, OTUD4, ZNF483, PRKG1, MAPDA, ADRA2A, FLT3, PRSS3, RABL6, CSH2, EIF4E2, GABPA, SSX2, BARD1, CCAR2, SSU72L3, GPATCH2, SOCS1, LRRC15, MPC1, PCDHGC4, PTPRR, ABI1, SLC5A2, ATP8B2, RABGAP1L, DPYD, SLCO2B1, AKAP17A, STARD13, MTUS1, C6orf120, OTUB2, SMC1A, HOPX, PANX3, KRR1, SLC25A23, FAXDC2, IQGAP1, MAPK8IP2, NOL4, UBL3, DEF6, ZNF71, AMER3, DYRK1A, AK4, IMPA1, SKIDA1, TEX14, ARHGAP17, IRF7, MANEAL, NCR1, ZDHHC21, TRMT10B, DCAF4, MTMR14, REC8, ANK1, CFHR1, WDR72, CSRNP3, CITED2, CYP7B1, TMEM132B, RASL10B, PSG1, ID1, TSSK6, ZNF69, P2RX6, MAGEB2, VWA1, GPC2, PRMT6, TSHZ2, GRIA3, GCLM, LRP1, BET1, CLN6, DUSP6, IL11, TUSC2, CEBPA, IFNL1, ZBTB10, CR2, AP4S1, GP2, SOX18, PRELP, TRD, ARID5B, STN1, ZNF765, DLG2, KALRN, PNRC1, SLC25A2, SLCO3A1, GASK1A, ZMAT1, CALM1

Column: 41598_2018_38362_MOESM3_ESM.xlsx-bioset_details_1-Supplemental_Table_2_Genes_differentially_expressed_by_KLK5_kd_as_compared_to_NT
Caption: differentially expressed between PRSS3 knockdown cells and NT control cells (Supplemental Table 1), and 1**2**  Supplemental Table 2
Genes (645): CYP19A1, FAM24A, SLC28A2, SLC45A3, UBASH3B, LGALSL, TAF5L, IL21R, DUSP2, IL40, SNX31, RGR, KLHDC8B, SPATA6L, VPS53, DYRK2, AKAP17A, BCAS1, NPEPPS, RBFOX2, HMGN5, NCR3LG1, C6orf120, PRR15L, DOCK11, CCDC90B, EPO, TMEM200A, GUCY1A1, TADA2A, EREG, HOMEZ, EDDM3A, RIIAD1, NTS, ROR1, OR2H2, DEPP1, LTV1, VTCN1, PCDH7, CLEC4D, MIDN, SNAI3, CNTN2, CYP4F2, IL6, PCDH17, SLC25A15, ITGB8, MAGED4B, SCT, EPPK1, OSMR, GGT7, VSTM4, ZDHHC21, BRD4, TENT5C, ENPP1, APOA4, RNF5, SCN11A, SSH1, CMTM3, NRP2, TRPM1, DOLK, SULT1C2, TSC22D3, SMIM14, NFIB, NHERF2, PKD1L1, TXK, TRPM4, ELP4, CCR7, ATXN7L3B, DUSP4, SLC4A9, ATP2A3, TSBP1, TIAM2, ADGRG3, TRPM5, EPHA3, KANK1, ACVR1C, RNF32, CABP4, UBL3, ST8SIA4, NLGN4X, ETS1, E2F5, TNFRSF25, CD84, C1orf159, JARID2, PPIL6, SELPLG, KNL1, RP1L1, DRC11, PTN, RARB, PUS7L, KRT5, VXN, RNF213, ASPA, TTC21A, FANCD2OS, ANKRD45, LHFPL1, ITGB1, MOV10L1, CD44, ENY2, SOCS3, MGAT3, PGS1, UBR7, TAL1, CXXC5, ARG1, FCRL2, ANP32A, PHLDA1, CLCNKA, GNG7, IGLON5, NETO1, PRB1, ZSCAN4, DAGLA, FFAR4, RASGEF1B, PNPLA4, ADAM30, TPM2, TAF7L, HEMGN, SYNPO, ALDOB, DEFA1, GALNTL5, MALL, IL1RAPL1, AMPD3, KLK5, TRPV4, TRPC5, C7, PRKACG, SULT1B1, TRIM55, DUSP6, FAM81B, ZNF585A, ESR1, NR4A3, ERG, ZYG11B, NPHP1, SH3TC1, CHD7, PRKN, NRXN3, OXGR1, LPP, RANBP3L, VIL1, ITGA8, PCOLCE2, WDR48, NOG, EFNA2, C1QTNF5, AKT3, TRPM3, SLC60A1, MYBPC2, GRPR, MAOA, INTS9, ZNF382, IGF2BP2, FXYD1, BCL2L1, TECRL, SOX9, MAP3K19, TSLIG3A, CYP2A7, MPHOSPH6, NKAIN4, ZNF613, GZMA, CSNK1E, STK35, PRUNE2, PROSER2, TULP3, RIT1, AFF3, MUC12, SSTR2, CCR2, TNFRSF9, PDE5A, COX7C, SLC1A6, CAPN6, SFRP1, SLC26A7, DAZ3, PKD1L2, CDKN1B, SOX11, B4GALT7, BIN1, STOX1, TMTC1, CYP2D6, PADI2, ZNF865, RABGAP1L, TJP2, FJX1, VCAN, SBSPON, PRRT2, SEPSECS, DISP3, PAX4, SYTL4, MUC1, CST11, GH1, CARMIL2, IGFL2, SKAP1, RMI1, HDC, IFT54, WRNIP1, ANXA13, C19orf47, MIOX, MTSS2, AMMECR1, ATXN7L2, IGF2BP3, BIRC3, CXCL3, TJP3, TMEM158, GAD2, DAZ4, WNT5A, SHOX2, MAF, MAGIX, MICB, EIF4E2, LGI4, GPR173, CTBP1, TGM2, HYDIN, KCNG3, ITGB3, ANKRD13C, KCNJ16, TRPC4, NEUROD1, STX6, VGLL3, NF2, MEP1A, SPATA31A3, TMSB15B, KRT13, PHYKPL, PRLR, GTF2H2, C7orf57, CEBPA, GAS1, ZNF709, TLE1, LDLRAD4, RARRES1, SIKE1, STON1, CDKL1, MTMR9, FAM168B, LYPD5, GASK1B, NR3C2, ATP7A, SV2C, PRKAR2A, CLCN4, PPP1R7, PIAS2, USP12, FGF1, ARMC9, CD83, IRAG2, CACNA2D3, FGL2, LILRA3, AGR2, RXFP1, CLEC4E, NAP1L3, ZNF287, SLC39A9, FSHB, ALDH3B1, NXPE3, KLHL36, NEU4, CDC50B, ADGRV1, CCDC180, SPATA6, PACRGL, C2orf15, NUP58, CCDC88A, FOXL1, CABP5, MAP1LC3A, CBX1, OR1Q1, NKAIN3, RAB5A, ZPBP2, FAM124B, MYH11, NUTF2, KIF1A, TRIM50, OR2L2, HSD17B6, EDNRA, ZNF341, CHST1, SH3BP4, WBP11, MTUS1, FBXW10, GPC6, IRAK2, HS3ST1, NUDT7, PLCE1, RWDD1, IL7R, GALK1, GRIK4, SEMA4D, DHFR2, FSIP1, MGAT4B, PRSS37, MUC3B, NLGN3, CDK18, MXD3, ZNF609, HCFC1, TNK2, CDH26, TMEM170B, NEU2, TUSC2, ZC3H12D, FAM13C, IL17RC, PAPPA, TNFRSF10B, TBC1D30, ATP9B, PABIR3, SOX3, PREX2, TEX14, CPE, NDRG4, FCAR, PRRX1, CSPG4, KAT2B, ERICH5, DHRS12, OR1A2, TMEM171, NEK8, GPRIN3, MYEOV, PHLDB2, GJB3, SEL1L2, TBX5, QKI, YRDC, CSHL1, CR2, CCN5, AHSP, ATP1A3, NEUROD4, HBB, RAPH1, CACNG1, RBP4, KLF2, C2orf81, LRRC8C, LINGO3, SPATA2, RSL24D1, ZNF555, ARAP2, AP4S1, SCFD1, EPS8, FOSL1, SFXN4, CDRT15L2, STK40, MSMB, MBD5, UFSP1, RAPGEF4, CLDN4, H3C8, DCAF8, RABL6, SHC4, CPED1, POLR2M, CEACAM1, APOL4, ENPEP, CDK6, THAP2, ZFHX2, CADM3, CEP126, SGPP1, LCP1, APOBR, PTPRM, FKBP4, AGPAT3, GCSAML, EHMT2, LACC1, KIR2DS1, SGSM1, BCL2L15, PGM5, SKP2, COL5A2, DPY19L2, TRMT10A, PLEKHB2, MT1HL1, CD14, CASP6, DYRK1A, IDI2, MTBP, SOX5, FOXC2, CREBRF, CXCL10, IL1R2, C2CD2L, C10orf53, SRPK2, RIBC1, DIRAS1, FOXD1, ABCA13, TASOR, FOLR2, HINT3, NTRK3, KIF19, EGF, KCNJ13, ENOX2, NR4A2, CDC25A, KLRK1, IGFBP1, COL6A2, AXL, NXT1, PELI2, CYP7B1, PPARGC1A, NUDT4B, PLEKHA1, DAPK2, TAMALIN, KCTD4, CADM2, HS6ST2, KRT78, CABP1, SLC9A9, STAB1, FERMT1, LUZP4, ZNF791, CTSG, CCDC181, MGP, EGFR, ATXN2L, ABHD13, SGCD, NENF, GLRB, VAV3, IGSF9B, LAMC2, VSTM2A, BTF3L4, PRKAR1B, FNDC11, NFE2L3, MYC, GLOD5, PNPLA5, GSDME, AQP8, TMEM169, ANK1, AK7, SPTBN4, LRRC8A, C17orf67, COL15A1, TMEFF2, SATB1, SLC12A8, INPP5J, HLA-DPA1, FPGT, GAL3ST3, JHY, CYP4B1, IFT81, C11orf58, OAS3, E2F4, CORIN, ARID5B, STMN1, CNTRL, AGBL1, TLE4, AQP4, CDY1, ZEB2, TMEM33, ACP3, CAPZA2, PCDHGA9, ABCB5, SPMIP5, FOXN4, TSPY1, WNT2, IL11, CRB1, KRCC1, SIRPB1, TOR1AIP2, GCNT1, PIP4K2A, PDCD4, KRTAP2-3, PLCB4, TMEM238L, GTF2H1, NCS1, POLR3G, ASXL3, UNC5C, XRRA1, RAB15, FAM222B, CLBA1, SORL1, ELOVL3, HSD3B1, GIMAP5, IGSF22, AFAP1L1, TARP, DLGAP3, DMBX1, LOC100507221, MACF1, PCDHGC4, MYT1, CLDN5, CP, CHRM3, DMRTC1, TP53AIP1, DCLK1, CDV3, C2orf69, PHTF2, NGB, PDE1C, FABP4, SHF, APLN, SSH3, TES, RPS9, SLC19A2, GRAMD2A, EIF4G2, PNLIPRP1, NGF, TNFSF13B, HOPX, RASSF3, BTG2, TCEA2
